Source: Rummagene, which extracts columns of genes from supplementary tables. Genes are given as human symbols even where the study used another organism, and not in the table's order.

Genes (23): ADAR, CDHR5, EIF2AK2, IFNAR1, IL10RA, IL12B, IL2RA, IL2RB, IL3, IL4, IL4R, IL6, LST1, LTA, OAS2, RARB, RNASEL, SCNN1A, TMEM50B, TNF, TNFRSF1B, TRIM22, TRIM5
Column: 1471-2172-11-48.nxml--Gene
Caption: rubella antibody after performing a randomization test to account for multiple comparisons (p = 0.0**2**)  SNP associations identified through the model selection procedure, sorted from the smallest to the largest multi-SNP p-value1 Minor AlleleLTAIL6IL4LST1IL4RTNFIL10RAIL2RAADARRARBIL2RBIL3RNASELOAS2EIF2AK2TNFRSF1BTRIM5MUPCDHTRIM22IL12BIFNAR1SCNN1ATMEM50B

Genes (80): ACO1, ADAR, AEN, CASP10, CASP8, CDHR5, CHRNB2, CSF2, CSF2RB, EIF2AK2, FAM3B, FOXO4, IFNA1, IFNA2, IFNA21, IFNAR1, IFNAR2, IFNB1, IFNG, IFNGR1, IFNGR2, IL10, IL10RA, IL10RB, IL12A, IL12B, IL12RB1, IL12RB2, IL13, IL18R1, IL1A, IL1B, IL2, IL2RA, IL2RB, IL2RG, IL3, IL33R, IL4, IL4R, IL5, IL6, IL6R, IL6ST, IRF3, IRF9, ISG20, LST1, LTA, MAVS, MED12, MX1, MX2, OAS1, OAS2, OAS3, RAD50, RARA, RARB, RARG, REC8, RGS16, RIGI, RNASEL, RNF31, RPH3A, RXRA, SCNN1A, TLR3, TLR4, TMEM50B, TMPRSS2, TNF, TNFRSF1A, TNFRSF1B, TOP2A, TOP2B, TRIM22, TRIM5, VDR
Column: 1471-2172-11-48-S1.DOC-0-Supplementary_Table_Genes_included_in_the_analysis_along_with_the_numbers_of_genotyped_SNPs_of_various_types
Caption: genes encoding cytokines and cytokine receptors. The details of SNP selection have described previously [**1**]  Additional file 1Supplementary Table: Genes included in the analysis, along with the numbers of genotyped SNPs of various types  Click here for file

Paper: PMC2965704
